Paper: PMC10131421
Source: Rummagene, which extracts columns of genes from supplementary tables. Genes are given as human symbols even where the study used another organism, and not in the table's order.

Column: 40360_2023_Article_668.nxml--Mouse
Caption: kit (Takara Bio, Shiga, Japan). HaCaT cells seeded in a density of 2 × **1**  Sequences of the primer pairs used for RT-qPCRPrimerIFN-γIL-1βIL-4IL-5IL-12 AIL-13GAPDHHumanCCL17CCL22IL-6
Genes (7): CCL17, CCL22, GAPDH, IL13, IL4, IL5, IL6
